Paper: PMC11983308
Gene lists read by software from the paper's tables and supplementary files (Rummagene). Names were converted to human gene symbols, whatever the organism studied; row order is not kept.

Column: ijmsv22p1811.nxml-Table_1-Core_targets
Genes (21): CDKN1A, EDN1, HIF1A, CCND1, STAT3, IL1B, CASP3, BCL2L1, RELA, CSF2, PRKCD, TP53, TNF, NOS2, AKT1, MAPK1, VEGFA, IL6, STAT1, PPARG, FOS
